Paper: PMC11276689
Gene lists read by software from the paper's tables and supplementary files (Rummagene). Names were converted to human gene symbols, whatever the organism studied; row order is not kept.

Column: ijms-25-07996.nxml-Table_1-Gene
Genes (6): FGF7, IL27RA, LRP1, PAEP, PDGFRA, PI3

Column: ijms-25-07996.nxml-Table_2-Gene; ijms-25-07996.nxml-Table_3-Gene
Genes (6): FGF7, FOS, LRP1, PAEP, PDGFRA, PI3
